Paper: PMC6860036
Gene lists read by software from the paper's tables and supplementary files (Rummagene). Names were converted to human gene symbols, whatever the organism studied; row order is not kept.

Column: gnl-13-683.nxml--GSEA
Caption: (<1.5-fold) after compared to before treatment in more than three patients are shown in **Table 3**  Somatic Mutations with Decreased Allelic Fractions after Treatment in at Least 3 PatientsKRASWHSC1CDK6DDB2EP300ERCC3FBXW7FLT3KAT6AKAT6BKDRMMP2PSIP1TET2XPAZNF521
Genes (29): KMT2C, PTPRT, KDM5C, EP300, NSD2, PKHD1, KAT6B, LRP1B, FN1, TAF1, TRRAP, NOTCH2, ROS1, TET2, SYNE1, APC, USP9X, NUP98, AKAP9, ATM, EP400, CSMD3, TAF1L, UBR5, MYH11, KMT2A, RNF213, NUP214, IGF2R

Column: gnl-13-683.nxml--Gene
Genes (16): ERCC3, KAT6A, FBXW7, XPA, DDB2, ZNF521, FLT3, KRAS, KDR, EP300, MMP2, CDK6, NSD2, PSIP1, KAT6B, TET2
